Gene lists read by software from the paper's tables and supplementary files (Rummagene). Names were converted to human gene symbols, whatever the organism studied; row order is not kept.

Genes (28): WDR33, CCDC117, IWS1, SCN4B, PRKG1, IFT46, FHL3, PDIK1L, TMPRSS5, SRSF4, PTEN, BCL9L, FAM168B, VPS8, SNIP1, PAPSS2, UTP11, INPP5B, CEP164, GRK3, LIMS2, ARHGEF4, ZC3H12A, SLC37A4, SIDT2, ATAD1, TTC28, SCN2B
Column: srep08748-s1.pdf-164-Unnamed_0
Caption: Supplementary InformationSupplementary information file

Genes (20): PPM1F, MBD5, MMP17, NMI, DDI2, COMT, SFSWAP, CDC45, GPD2, YDJC, PGAM5, ADGRD1, MARCHF7, ANKLE2, ULK1, SLC15A4, CHFR, PRPF40A, ARL5A, PUS1
Column: srep08748-s1.pdf-164-Unnamed_1
Caption: Supplementary InformationSupplementary information file

Genes (23): D2HGDH, PAK2, MCU, ZMIZ1, VSIR, DGCR2, UBXN7, TET1, COL13A1, ESS2, MAP7D1, AGO1, CCAR1, DLAT, SLC25A16, WDR53, KREMEN1, FBXO45, NFYC, AMOTL2, VPS26A, DNAJB11, ALG9
Column: srep08748-s1.pdf-165-Unnamed_0
Caption: Supplementary InformationSupplementary information file

Genes (23): NCOR2, CAMKK2, PRDM10, EIF2B1, DIABLO, PUS3, HSF1, ANAPC7, STT3A, PPTC7, KCNJ5, HMBS, VPS37B, SIK2, DCPS, DHDDS, PITPNM2, VPS11, PIK3R6, C2CD2L, MLXIP, CNKSR1, LAPTM5
Column: srep08748-s1.pdf-165-SCARB1
Caption: Supplementary InformationSupplementary information file

Genes (15): ZBTB8A, SEC24C, COMTD1, SAMD8, THAP4, FAM167B, FNDC5, GGT5, CAMK2G, KLHL22, FARP2, PTP4A2, MED15, KLHL30, GUCD1
Column: srep08748-s1.pdf-166-CRKL
Caption: Supplementary InformationSupplementary information file

Genes (14): TENT5B, PPP2R3A, WDTC1, CTPS1, CLMP, LDB3, HECTD4, FICD, SENP1, ISCU, KDM1A, ZBTB44, STX12, JAM3
Column: srep08748-s1.pdf-166-SCMH1
Caption: Supplementary InformationSupplementary information file

Genes (24): MLEC, CLCC1, NOLC1, SORBS1, NT5C1A, PRPF38B, HIF1AN, ACSL3, RNF10, CUEDC2, PISD, PIK3IP1, CAP1, GBF1, PTTG1IP, PABPC4, SLC25A24, SPPL3, PITX3, C12orf43, TM9SF3, MYOZ1, EIF3F, USP54
Column: srep08748-s1.pdf-167-Unnamed_0
Caption: Supplementary InformationSupplementary information file

Genes (14): DGKD, KCTD10, LDLRAP1, YTHDF2, MTFR1L, CCL4, CADM1, MAN1C1, BMS1, SLC35G2, NECTIN1, IPMK, WASF2, CLIC4
Column: srep08748-s1.pdf-167-Unnamed_1
Caption: Supplementary InformationSupplementary information file

Genes (20): PANK1, UHMK1, HSPB8, PHGDH, ALOX5, LIPA, IRS1, ZNF281, MAPK8, AGFG1, NOC3L, VSIG10, FUCA1, CUL3, RPP30, PDE4DIP, OLFML2B, MFF, TRIP12, ZBTB41
Column: srep08748-s1.pdf-168-WDR47
Caption: Supplementary InformationSupplementary information file

Genes (24): VPS8, PDIK1L, WDR33, SCN2B, BCL9L, ZC3H12A, SRSF4, INPP5B, GNL2, SCN4B, UTP11, LIMS2, IFT46, SLC37A4, PRKG1, SIDT2, ATAD1, PTEN, KY, FAM168B, FHL3, TTC28, IWS1, GRK3
Column: srep08748-s1.pdf-168-Unnamed_0
Caption: Supplementary InformationSupplementary information file

Genes (21): PNPT1, OSBP2, U2SURP, CEP350, EXOSC1, EFEMP1, FAM78B, ALDH9A1, R3HCC1L, CPEB3, PRODH, CCDC88A, PCOLCE2, ANKRD2, VRK2, PRRC2C, DLG1, BTAF1, XPR1, DARS2, DIPK2A
Column: srep08748-s1.pdf-169-XRN1
Caption: Supplementary InformationSupplementary information file

Genes (24): CABIN1, NFYC, UBXN7, ALG9, EVA1B, WDR53, DNAJB11, COL13A1, PAK2, D2HGDH, KREMEN1, TET1, PPA1, VPS26A, DGCR2, LSM10, AGO1, SAR1A, SLC25A1, MCU, CCAR1, ESS2, DLAT, FBXO45
Column: srep08748-s1.pdf-169-MYPN
Caption: Supplementary InformationSupplementary information file

Genes (20): SFXN3, ZBTB37, KAZALD1, ANAPC1, SLF2, PLAAT1, ASB10, MB21D2, ATP13A3, ARMH3, LZTS2, HEBP2, COP1, PCYT1A, MED13L, RIN2, BTRC, FBXW4, CHPF2, ABL2
Column: srep08748-s1.pdf-170-MTMR3
Caption: Supplementary InformationSupplementary information file

Genes (15): COMTD1, KLHL22, GUCD1, THAP4, MED15, SMPD4, CAMK2G, KLHL30, NHSL3, PTP4A2, FAM167B, CRKL, GGT5, ZMIZ1, SAMD8
Column: srep08748-s1.pdf-170-C10orf54
Caption: Supplementary InformationSupplementary information file

Genes (24): KLHDC3, SLK, PDE6D, MAP4, CLIP4, COPS7B, KIF16B, AGL, NKTR, OLFM3, SNAP47, KLC4, DIS3L2, SLC71A1, EDEM3, C1orf21, OBSCN, LRCH3, TRMT61B, LRRC39, RNF2, SEC22C, KLHL40, SH3PXD2A
Column: srep08748-s1.pdf-171-TPCN1
Caption: Supplementary InformationSupplementary information file

Genes (29): CUEDC2, AK2, PABPC4, MYOZ1, MRPS22, NT5C1A, MLEC, HIF1AN, GBF1, EIF3F, NOLC1, PITX3, FARP2, PIK3IP1, SPPL3, SORBS1, SLC25A2, CAP1, GPSM2, PTTG1IP, HEYL, FNDC5, PISD, PRPF38B, USP54, PPIE, SEC24C, C12orf43, TM9SF3
Column: srep08748-s1.pdf-171-Unnamed_0
Caption: Supplementary InformationSupplementary information file

Genes (18): ZDHHC6, AFAP1L2, FASTKD4, PTBP2, CEP68, TECR, OXSR1, CCDC186, KDM2A, VPS54, SETD2, SPRED2, BCAR3, FBXO11, CNN3, GPAM, ALG14, EIF4E2
Column: srep08748-s1.pdf-172-Unnamed_0
Caption: Supplementary InformationSupplementary information file

Genes (23): RNF10, IRS1, HSPB8, CRIP2, TRIP12, WDR47, CLCC1, MFF, UAP1, ZBTB41, UHMK1, AGFG1, ZNF281, FUCA1, NIPAL3, PANK1, NOC3L, MAPK8, LIPA, RPP30, PHGDH, CUL3, TBC1D12
Column: srep08748-s1.pdf-172-ACSL3
Caption: Supplementary InformationSupplementary information file

Genes (20): PRDX3, BTBD3, ABCF3, EIF2B5, LRRC8C, BTBD8, ZNF644, DVL3, FHIP2A, DIPK1A, ACSS1, GALNT11, PLCB1, PKN2, RAB11FIP2, LRRN4, RBM33, XYLB, RNPEPL1, KYAT3
Column: srep08748-s1.pdf-173-ITPKB
Caption: Supplementary InformationSupplementary information file

Genes (20): VSIG10, BTAF1, OSBP2, FAM78B, CPEB3, PRODH, U2SURP, XRN1, R3HCC1, DARS2, DIPK2A, PRRC2C, CARD8, VRK2, PNPT1, CCDC88B, EFEMP1, PDE4DIP, PCOLCE, ALDH9A1
Column: srep08748-s1.pdf-173-Unnamed_0
Caption: Supplementary InformationSupplementary information file

Genes (24): NEXN, EIF4G1, CACNA1S, DIP2C, SEC23IP, CCNY, DNAJB4, BCCIP, ADGRL4, UROS, MAPK14, CTBS, ESYT2, MTPAP, DHX57, SYDE2, BAG3, ATL2, WDR11, TEAD3, ZRANB1, SOS1, TBC1D22B, HNRNPLL
Column: srep08748-s1.pdf-174-NOM1
Caption: Supplementary InformationSupplementary information file

Genes (18): ERLEC1, CHPF2, ATP13A3, KAZALD1, BTRC, SFXN3, FBXW4, MB21D2, DLG1, ANAPC1, MTMR3, ASB10, ABL2, PLAAT1, ARMH3, PDZD7, ZBTB37, COP1
Column: srep08748-s1.pdf-174-XPR1
Caption: Supplementary InformationSupplementary information file

Genes (25): PPP1R12B, TMEM63A, MPP7, THUMPD2, INPP5A, FBXO28, ZNF592, CRLS1, SDE2, SHF, PLXDC2, SORD, ZNF609, STAM, KDM4A, ALPK3, HACD1, WDR26, KIAA1217, ST3GAL3, ALDH18A1, KLHL12, CHGB, IPO9, BNIP3
Column: srep08748-s1.pdf-175-WAC
Caption: Supplementary InformationSupplementary information file

Genes (19): NKTR, OLFM3, RIN2, LZTS2, KLHDC3, RNF2, SLF2, KLC4, SEC22C, TPCN1, PCYT1A, MED13L, C1orf21, LRCH3, MAP4, SMG7, KIF16B, CNNM2, EDEM3
Column: srep08748-s1.pdf-175-HEBP2
Caption: Supplementary InformationSupplementary information file

Genes (21): TP53BP2, KCTD3, ADPGK, ERI3, VASH2, DMAP1, NENF, TGFB2, TOE1, ACBD7, BATF3, RPS6KC1, PTPN14, MARK1, RRP15, FAM171A1, PTER, CROT, BROX, PLK3, DISP1
Column: srep08748-s1.pdf-176-Unnamed_0
Caption: Supplementary InformationSupplementary information file

Genes (20): CNN3, DIS3L2, ALG14, XPNPEP1, PDE6D, STN1, SETD2, FBXO11, VPS54, PTBP2, FASTKD4, CEP68, SNAP47, COPS7B, SLK, TRMT13, AGL, OBSCN, CLIP4, SLC71A1
Column: srep08748-s1.pdf-176-KLHL40
Caption: Supplementary InformationSupplementary information file

Genes (25): MPI, PIK3C2B, PEX1, ANKIB1, COX5A, LURAP1, PKDCC, PI16, MTCH1, PPP1R15B, TMEM69, BICRAL, MAST2, STK38, NASP, KCTD20, FAAH, POMGNT1, TFPI2, MRPL47, SCAMP2, PPP2R5A, SLC30A1, UBR2, ATPAF1
Column: srep08748-s1.pdf-177-FGR
Caption: Supplementary InformationSupplementary information file

Genes (14): LRMDA, GPAM, KDM2A, BTBD3, BCAR3, OXSR1, ITPKB, LRRN4, EIF4E2, AFAP1L2, XYLB, PLCB1, ZDHHC6, DIPK1A
Column: srep08748-s1.pdf-177-SPRED2
Caption: Supplementary InformationSupplementary information file

Genes (21): RCN2, ZFYVE9, ELK4, CC2D1B, MDM4, MYNN, CSPG4, LRPPRC, TXNDC12, TMCC2, TSPAN3, ZMAT3, PLD1, SIN3A, GNB4, SLC41A1, PRKCE, SRBD1, NCEH1, PIGF, UBE2Q2
Column: srep08748-s1.pdf-178-Unnamed_0
Caption: Supplementary InformationSupplementary information file

Genes (21): DIP2C, NOM1, GALNT11, EIF2B5, BTBD8, LRRC8C, SEC23IP, INPP5F, ESYT2, ABCF3, ACSS1, DVL3, PRDX3, ZNF644, PAXIP1, ATL2, WDR11, RGS10, KYAT3, SYDE2, PKN2
Column: srep08748-s1.pdf-178-Unnamed_1
Caption: Supplementary InformationSupplementary information file

Genes (26): RNF8, PODN, RBKS, FBXL22, USP3, SGCE, TBC1D2B, UMAD1, NMD3, DNAJA4, MIOS, CD34, DAPK2, TUT4, RPA3, SUPT7L, CMTR1, ASB4, SRGAP2, PPM1L, MAPKAPK2, ZFAND3, GLO1, SCP2, RAB8B, DYRK3
Column: srep08748-s1.pdf-179-Unnamed_0
Caption: Supplementary InformationSupplementary information file

Genes (18): NEXN, DHX57, HNRNPL, CCNY, BCCIP, GALM, PTPRH, UROS, MPP7, WDR37, MTPAP, EIF4G1, JCAD, CTBS, WAC, ADGRL4, SOS1, MAPK14
Column: srep08748-s1.pdf-179-Unnamed_1
Caption: Supplementary InformationSupplementary information file

Genes (25): SLC35B2, USP24, TMEM63B, RAP1A, GTPBP2, NDC1, MPHOSPH10, CRPPA, MTMR10, RSRC1, GFM1, SLC33A1, HIPK1, RAPGEF5, ATP5PB, MLF1, MRPL14, BNIP2, FGGY, SLC29A1, LRIG2, PPM1J, ACOT11, SP4, TIPARP
Column: srep08748-s1.pdf-180-Unnamed_0
Caption: Supplementary InformationSupplementary information file

Genes (22): SORD, IPO9, KDM4A, KIAA1217, STAM, KLHL12, BNIP3, INPP5A, TRIP4, ZNF592, CRLS1, SNX1, PLXDC2, ALPK3, MYO9A, MGMT, ZNF609, ST3GAL3, HACD1, SHF, CHGB, FBXO28
Column: srep08748-s1.pdf-180-Unnamed_1
Caption: Supplementary InformationSupplementary information file

Genes (21): TM2D1, CACHD1, RAVER2, TM2D3, CHN2, SLTM, WIPF3, ANKRD28, FKBP14, ZNF318, LARP6, GALNT15, CREB5, CCDC126, TRIM33, THSD4, TJAP1, ATG4C, TARS3, DPH3, MCEE
Column: srep08748-s1.pdf-181-MALSU1
Caption: Supplementary InformationSupplementary information file

Genes (18): CROT, ADPGK, PTPN14, TGFB2, NASP, GRAMD2A, PPP2R5A, ERI3, PTER, KCTD3, BROX, PLK3, VASH2, MARK1, DISP1, KIF2C, NENF, DMAP1
Column: srep08748-s1.pdf-181-TP53BP2
Caption: Supplementary InformationSupplementary information file

Genes (20): QPCT, TYW3, NKIRAS1, SLC35D1, UBE2E1, BLTP3A, HPS3, KAT2B, SIAH2, ZNF385D, ANKRD13C, MNS1, RFX7, HEATR5B, WWTR1, CP, STRN, LTBP3, PRKD3, PLCL2
Column: srep08748-s1.pdf-182-Unnamed_0
Caption: Supplementary InformationSupplementary information file

Genes (19): MTCH1, PIK3C2B, COX5A, KCTD20, STK38, TMEM69, MPI, MRPL47, FAAH, PI16, TFPI2, ANKIB1, SCAMP2, RCOR3, LURAP1, CDK14, MAST2, SLC30A1, UBR2
Column: srep08748-s1.pdf-182-Unnamed_1
Caption: Supplementary InformationSupplementary information file

Genes (27): CEP170, GADL1, SLC4A7, SDCCAG8, LRRC3B, GRM4, CAPN7, ANO10, CNST, RAB4A, HEATR1, RABGGTB, AZI2, CMTM6, EAF1, ERO1B, ARID4B, TFB2M, ZBTB18, TCAIM, GGPS1, SEMA6D, NID1, TOMM20, MSH4, GPD1L, B3GALNT2
Column: srep08748-s1.pdf-183-SLC44A5
Caption: Supplementary InformationSupplementary information file

Genes (21): TMCC2, SRBD1, LRPPRC, SLC41A1, ZFYVE9, TMX1, CDKN2C, MDM4, PIGF, ZMAT3, TSPAN3, UBE2Q2, PLD1, GNB4, ELK4, CSPG4, NCEH1, SIN3A, MYNN, ATPAF1, RCN2
Column: srep08748-s1.pdf-183-PKDCC
Caption: Supplementary InformationSupplementary information file

Genes (21): SMOC2, BYSL, GALNT2, CEP43, TAF5L, SECISBP2L, CDV3, MAP3K4, FSD2, PRKN, FAM120B, ATP2C1, DNAJC13, FRS3, URB2, NUP133, APOBEC2, GNPAT, USP8, FSAF1, PHF10
Column: srep08748-s1.pdf-184-CEP152
Caption: Supplementary InformationSupplementary information file

Genes (21): RAB8B, ZFAND3, SCP2, CMTR1, DNAJA4, SUPT7L, CC2D1B, SGCE, CD34, TBC1D2B, RBKS, RPA3, LIN28A, ASB4, DYRK3, USP3, FBXL22, SRGAP2, MIOS, PODN, GLO1
Column: srep08748-s1.pdf-184-Unnamed_0
Caption: Supplementary InformationSupplementary information file

Genes (26): FBXO30, TAB2, TMEM242, ZDHHC14, EIF1B, AKAP12, SYNJ2, LRP11, SNX9, LARS2, MTHFD1L, STXBP5, ZDHHC3, PRELP, NUP43, LIMD1, SCAF8, SACM1L, FNDC1, TRAK1, ABHD2, FBXO5, PPP1R14C, TFB1M, SASH1, WTAP
Column: srep08748-s1.pdf-185-Unnamed_0
Caption: Supplementary InformationSupplementary information file

Genes (20): LRIG2, ATP5PB, SLC33A1, PPM1J, MRPL14, MTMR10, BNIP2, RAP1A, GFM1, SLC29A1, ACOT11, USP24, PPM1L, MLF1, OMA1, SLC35B2, CRPPA, NDC1, RNF8, GTPBP2
Column: srep08748-s1.pdf-185-NMD3
Caption: Supplementary InformationSupplementary information file

Genes (28): CHD2, MLH1, EEPD1, SLC2A12, AHI1, PEX3, ADAT2, PHACTR2, MAP3K5, HAPLN3, KBTBD2, FAM174B, ARPP21, HECA, MATCAP2, EPDR1, DET1, PLAGL1, EYA4, AIG1, TNFAIP3, HERPUD2, HIVEP2, AGBL1, LTV1, PDE7B, VTA1, RP9
Column: srep08748-s1.pdf-186-DYNLT1
Caption: Supplementary InformationSupplementary information file

Genes (21): CREB5, TM2D3, EFCAB7, ATG4C, CCDC12, TJAP1, WIPF3, CHN2, RAVER2, H1-0, MCEE, CACHD1, SLTM, MALSU1, HIPK1, FGGY, TM2D1, TARS3, FKBP14, PLEKHA8, TRIM33
Column: srep08748-s1.pdf-186-Unnamed_0
Caption: Supplementary InformationSupplementary information file

Genes (26): LYSMD4, BLVRA, YAE1, LRRC14B, NT5DC1, KPNA5, C7orf25, SLC16A10, BRD9, TPPP, SMPDL3A, PCSK6, DCBLD1, ARHGAP18, TPK1, COL15A1, NUS1, DSE, LSM5, CEP85L, SLC60A2, TRDN, VOPP1, MPLKIP, LANCL2, LAMA2
Column: srep08748-s1.pdf-187-Unnamed_0
Caption: Supplementary InformationSupplementary information file

Genes (21): WWTR1, LTBP3, AK4, MNS1, KAT2B, ANKRD2, PIGB, GALNT15, DPH3, PLCL2, ZNF385D, NKIRAS1, TBC1D5, RPL15, RFX7, TSPAN2, STRN, UBE2E1, SLC35D1, TM4SF18, ZNF318
Column: srep08748-s1.pdf-187-Unnamed_1
Caption: Supplementary InformationSupplementary information file

Genes (19): RTN4IP1, ADNP2, NFATC1, PARP16, AFG1L, BEND3, SESN1, DENND4A, CDKAL1, ALDH5A1, NRSN1, FBXL4, RNF144B, DPP8, MRS2, CILP, CD164, FOXO3, RANBP9
Column: srep08748-s1.pdf-188-Unnamed_0
Caption: Supplementary InformationSupplementary information file

Genes (20): LRRC3B, ERO1B, HEATR1, GPD1L, PRKD3, TNFAIP8, MSH4, TFB2M, QPCT, NID1, CMTM6, HPS3, SLC4A7, AZI2, TCAIM, OXSM, ZBTB18, GADL1, OSBPL10, SLC44A5
Column: srep08748-s1.pdf-188-CTH
Caption: Supplementary InformationSupplementary information file

Genes (18): BMP6, EDN1, MDN1, PRSS35, FARS2, NEDD9, ECI2, RNGTT, IBTK, PHIP, PXDC1, SLC22A23, PGM3, CAP2, NUP153, BACH2, BPHL, ATXN1
Column: srep08748-s1.pdf-189-MAP3K7
Caption: Supplementary InformationSupplementary information file

Genes (21): TSPO2, EAF1, NUP133, FAM120B, CCSAP, ANO10, CAPN7, GALNT2, CEP152, DNAJC13, PHF10, GNPAT, FRS3, ARID4B, TAF5L, FSAF1, DACT2, URB2, ATP2C1, TOMM20, SMOC2
Column: srep08748-s1.pdf-189-GGPS1
Caption: Supplementary InformationSupplementary information file

Genes (23): MLIP, TMEM245, KCNQ5, OTULIN, CILK1, SEMA5A, NDUFS6, ASRGL1, MYO10, ZNF451, PHF3, MARCHF6, SBK2, TNFRSF11A, MYLK4, KLHL31, GMDS, MTRR, FILIP1, GCLC, UACA, DST, TRIO
Column: srep08748-s1.pdf-190-Unnamed_0
Caption: Supplementary InformationSupplementary information file

Genes (21): FBXO30, LARS2, TAB2, SACM1L, FSD2, SASH1, USP8, LZTFL1, ZDHHC3, PRKN, WHAMM, WTAP, MAP3K4, FNDC1, OCA2, BYSL, LRP11, NUP43, PRELP, CDV3, STXBP5
Column: srep08748-s1.pdf-190-Unnamed_1
Caption: Supplementary InformationSupplementary information file

Genes (19): ELP2, ACOT13, PPP6R2, NR4A3, PTGR3, TIMM21, CPSF3, SLC39A6, PARD6G, DIPK1C, PXDN, ARHGEF10, BLOC1S4, TMED3, ERP44, SBF1, ANKS6, PDCD6, FBXO25
Column: srep08748-s1.pdf-191-Unnamed_0
Caption: Supplementary InformationSupplementary information file

Genes (27): ABHD2, EPDR1, AGBL1, SYNJ2, TMEM18, PEX3, LTV1, ZDHHC1, TFB1M, C2CD2L, ARPP21, HAPLN3, DET1, FUCA2, HECA, TRAK1, ADAT2, FBXO5, EIF1B, AIG1, SCAF8, PLAGL1, DYNLT1, MLH1, SNX9, TNFAIP3, VTA1
Column: srep08748-s1.pdf-191-AKAP12
Caption: Supplementary InformationSupplementary information file

Genes (25): IQGAP1, IMPA2, CEP192, SMC6, PPP4R1, RAB31, KLHDC10, CHCHD3, RDH14, NDUFV2, TNPO3, WDCP, ANKRD12, SDC1, SLC35B4, NAPG, RNMT, UNC45A, TASOR2, MAN2A2, SEH1L, AHCYL2, MAP1A, TMEM209, PSMG2
Column: srep08748-s1.pdf-192-PDIA6
Caption: Supplementary InformationSupplementary information file

Genes (20): FAM174B, LYSMD4, KBTBD2, RP9, MPLKIP, ECHDC1, TRDN, PCSK6, AHI1, LAMA2, SLC2A12, PDE7B, CHD2, LRRFIP2, C7orf25, YAE1, CEP85L, MAP3K5, MED23, LSM5
Column: srep08748-s1.pdf-192-Unnamed_0
Caption: Supplementary InformationSupplementary information file

Genes (21): ZNF512, FRMD4A, PROSER2, CAMK1D, GSAP, SCARA5, SEC61A2, HADHB, EMILIN2, DHTKD1, SLC35F6, ITIH5, FAM185A, CDC123, RSBN1L, PRKCQ, PTPN12, SNX17, FNDC4, UPF2, PHYH
Column: srep08748-s1.pdf-193-PFKFB3
Caption: Supplementary InformationSupplementary information file

Genes (24): DPP8, PARP16, CILP, LANCL2, TPK1, LRRC14B, ALDH5A1, ADNP2, TPPP, CD164, BRD9, DDO, KPNA5, NFATC1, DCBLD1, RECK, NUS1, SLC60A2, COL15A1, SLC16A1, MRS2, NT5DC1, GOPC, DSE
Column: srep08748-s1.pdf-193-BLVRA
Caption: Supplementary InformationSupplementary information file

Genes (22): XKR6, LAMB1, RBBP8, MIB1, RIOK3, ADGRF5, KIF21A, ZNF395, RCAN2, DUS4L, ATXN7L1, SRPK2, EXTL3, MMUT, NPC1, PIM3, USP14, CLIC5, CYP39A1, TRAM2, KMT2E, RMC1
Column: srep08748-s1.pdf-194-Unnamed_0
Caption: Supplementary InformationSupplementary information file

Genes (17): MCUR1, BEND3, FBXL4, CAP2, ATXN1, DIS3L, MAP3K7, TBC1D7, NUP153, CDKAL1, COQ3, TSTD1, FOXO3, RANBP9, ZWILCH, MDN1, AFG1L
Column: srep08748-s1.pdf-194-NRSN1
Caption: Supplementary InformationSupplementary information file

Genes (19): TMEM117, RPL18A, ASB15, ZNF521, ANO6, PLXNB2, LSMEM1, PRICKLE1, AASS, ADAMTS20, IQUB, PUS7L, OSBPL1A, TRAPPC8, TMEM168, ARID2, KCTD1, DTNA, CAND1
Column: srep08748-s1.pdf-195-Unnamed_0
Caption: Supplementary InformationSupplementary information file

Genes (18): PRSS35, PHIP, FILIP1, NT5E, PRP4K, FARS2, IBTK, GMDS, RELCH, NEDD9, MYLK4, PGM3, RNGTT, ECI2, C15orf61, PXDC1, BMP6, BPHL
Column: srep08748-s1.pdf-195-EDN1
Caption: Supplementary InformationSupplementary information file

Genes (21): MCM4, PTPRB, OSBPL8, CEP83, CDK17, TMCC3, BPNT2, USP44, ADHFE1, ZFC3H1, RB1CC1, CEP290, RAB21, PPDPFL, GGH, EEA1, VEZT, NSMAF, ASPH, LIN7A, PENK
Column: srep08748-s1.pdf-196-Unnamed_0
Caption: Supplementary InformationSupplementary information file

Genes (25): BEND6, PHF3, ANKS6, GCLC, KLHL31, FASTKD3, ASRGL1, MLIP, KCNQ5, CILK1, MARCHF6, UACA, CORO2B, GALNT12, TRIO, ZNF451, SEMA5A, MTRR, ELP2, AGPAT5, SBK2, NDUFS6, DST, OTULIN, C2CD2L
Column: srep08748-s1.pdf-196-Unnamed_1
Caption: Supplementary InformationSupplementary information file

Genes (17): PHETA2, SNU13, PMM1, DESI1, DECR1, MSC, NUP205, ARFGEF1, CCDC134, LRRCC1, ZC2HC1A, PLBD1, SREBF2, CA13, SLCO5A1, ZC3H7B, XPNPEP3
Column: srep08748-s1.pdf-197-CSPP1
Caption: Supplementary InformationSupplementary information file

Genes (26): TIMM21, DIPK1C, SLC35G1, SEH1L, RNMT, ARSA, SBF1, BLOC1S4, RRM2, KLHDC10, CEP192, TMED3, ACOT13, AHCYL2, NR4A3, FBXO25, PDCD6, PPP6R2, SLC39A6, PXDN, PARD6G, PTGR3, CPSF3, TNPO3, PDIA6, ERP44
Column: srep08748-s1.pdf-197-Unnamed_0
Caption: Supplementary InformationSupplementary information file

Genes (19): RRM2B, PICK1, JOSD1, RIDA, RNF19A, NDUFAF6, RTCB, HMGXB4, ANKRD46, MIEF1, UTP23, LRP12, ANKRD54, POLR2K, MTDH, PRDM4, UBR5, MATN2, DPY19L4
Column: srep08748-s1.pdf-198-RNF151
Caption: Supplementary InformationSupplementary information file

Genes (24): SDC1, PFKFB3, PSMG2, SMC6, IMPA2, NDUFV2, TTC32, WDCP, SLC35B4, ITIH5, ANKRD1, PPIP5K1, UNC45A, NAPG, RDH14, TASOR2, RAB31, MAN2A2, COPG2, IQGAP1, CHCHD3, MAP1A, PRKCQ, PPP4R1
Column: srep08748-s1.pdf-198-Unnamed_0
Caption: Supplementary InformationSupplementary information file

Genes (22): RHPN1, AGO2, TSNARE1, TAF2, HCFC2, KHDRBS3, WASHC5, PTP4A3, KIAA1549, NUAK1, TBC1D31, HIPK2, PARP12, WASHC3, RIC8B, TRIB1, ATAD2, CYRIB, FAM91A1, NT5DC3, GNPTAB, KDM7A
Column: srep08748-s1.pdf-199-Unnamed_0
Caption: Supplementary InformationSupplementary information file

Genes (21): CDC123, ZNF512, CAMK1D, CCDC25, FNDC4, GSAP, PBK, SEC61A2, PTPN12, SLC35F6, RSBN1L, SNX17, DHTKD1, FAM185A, UPF2, EMILIN2, SCARA5, PHYH, TYMS, FRMD4A, HADHB
Column: srep08748-s1.pdf-199-Unnamed_1
Caption: Supplementary InformationSupplementary information file

Genes (22): BCAT1, RASSF8, ERC1, EPS8, PARVB, DCP1B, ABCC9, CYB5R3, TM7SF3, NRBP2, HDHD5, CMAS, SYT10, IPO8, AEBP2, AMN1, KIAA0930, TMTC1, SSPN, B4GALNT3, YARS2, BCL2L13
Column: srep08748-s1.pdf-200-AGK
Caption: Supplementary InformationSupplementary information file

Genes (23): CABLES1, NPC1, ABHD3, TRAM2, MIB1, KMT2E, RBBP8, RIOK3, CYP39A1, RMC1, SRPK2, MMUT, KIF21A, USP14, XKR6, HMBOX1, LAMB1, PIM3, CLIC5, EXTL3, ZNF395, DUS4L, RCAN2
Column: srep08748-s1.pdf-200-Unnamed_0
Caption: Supplementary InformationSupplementary information file

Genes (17): LPCAT3, CLCN1, STYK1, USP5, RAD51AP1, TSPAN9, GDAP2, CTC1, TULP3, LRP6, PRMT8, NECAP1, FOXJ2, CLSTN3, FBXO40, YBX3, MAN1A2
Column: srep08748-s1.pdf-201-ATXN10
Caption: Supplementary InformationSupplementary information file

Genes (13): AASS, PLXNB2, DTNA, ARID2, TMEM11, GAREM1, ASB15, KCTD1, ZNF521, IQUB, OSBP2, TTC39C, LSMEM1
Column: srep08748-s1.pdf-201-Unnamed_0
Caption: Supplementary InformationSupplementary information file

Genes (33): CBLB, RPL24, DPT, ZBTB11, C3orf38, LRRC58, FILIP1L, GSK3B, SLC35A5, ARL13B, GBE1, IGSF11, B4GALT3, TFG, MPZL1, PROS1, TIPRL, CCDC181, ABHD10, DCAF6, TOMM70, TMEM39A, COX17, IGSF3, BLZF1, NECTIN3, COL8A1, GPR161, PTGFRN, ARHGAP31, ABI3BP, PLCXD2, BBX
Column: srep08748-s1.pdf-202-GTF2E1
Caption: Supplementary InformationSupplementary information file

Genes (19): PPDPFL, CAND1, RPL18A, RLIG1, EEA1, TMTC3, NSMAF, ZFC3H1, SNAI2, PTPRB, ZC3H11D, BPNT2, PENK, MCM4, OSBPL8, RB1CC1, ASPH, RAB21, CEP290
Column: srep08748-s1.pdf-202-Unnamed_0
Caption: Supplementary InformationSupplementary information file

Genes (22): USP16, PKNOX1, TTC3, BRWD1, ITSN1, WDR4, ADAMTS1, BACH1, HLCS, ADAMTS5, TRAPPC10, MAP3K7CL, ABCG1, AGPAT3, HUNK, CHODL, SLC37A1, SYNJ1, ATP5PF, CBS, VPS26C, URB1
Column: srep08748-s1.pdf-203-Unnamed_0
Caption: Supplementary InformationSupplementary information file

Genes (14): LRRCC1, VEZT, NUP205, CA13, PLBD1, ADHFE1, MSC, ZNF704, PHETA2, CSPP1, CEP83, CDK17, SLCO5A1, PAG1
Column: srep08748-s1.pdf-203-GGH
Caption: Supplementary InformationSupplementary information file

Genes (20): CYFIP1, PRDX4, MXRA5, CNKSR2, CLCN4, JADE3, APOO, PPP2R3B, MED14, BCOR, GEMIN8, TAB3, RPGR, SMPX, ASMTL, ATP10A, ASB11, DHRSX, OFD1, RPS6KA3
Column: srep08748-s1.pdf-204-Unnamed_0
Caption: Supplementary InformationSupplementary information file

Genes (19): DESI1, MATN2, RIDA, PMM1, SNU13, VIRMA, POLR2K, TOMM22, DPY19L4, ZC3H7B, MTDH, MIEF1, RNF151, XPNPEP1, OSR2, SGSM3, JOSD1, SLC25A1, DDX17
Column: srep08748-s1.pdf-204-DECR1
Caption: Supplementary InformationSupplementary information file

Genes (23): SLC67A2, TXNDC9, RNF149, AFF3, CNOT11, CLYBL, TM9SF2, METTL21C, LONRF2, SLC9A2, ADPRHL1, GPR180, UXS1, TGDS, TUBGCP3, INPP4A, NAXD, MITD1, IRS2, POGLUT2, CLN5, TMTC4, GCC2
Column: srep08748-s1.pdf-205-UBE3A
Caption: Supplementary InformationSupplementary information file

Genes (18): RASD2, LRP12, RIC8B, DSCC1, HMGXB4, RTCB, RRM2B, ATAD2, FAM91A1, UBR5, CKAP4, PPP1R16B, UTP23, NUAK1, ABTB3, TAF2, PICK1, ANKEF1
Column: srep08748-s1.pdf-205-RNF19A
Caption: Supplementary InformationSupplementary information file

Genes (21): LNX2, COG3, SLC25A30, N4BP2L1, B3GLCT, COG6, RCBTB2, THSD1, NHLRC3, POMP, LHFPL6, KLF5, ZC3H13, PAN3, RUBCNL, RGCC, SPART, VWA8, STARD13, PROSER1, COMMD6
Column: srep08748-s1.pdf-206-Unnamed_0
Caption: Supplementary InformationSupplementary information file

Genes (24): AGO2, KDM7A, NT5DC3, AGK, WASHC5, PARP12, SYT10, PTP4A3, RHPN1, SYCP3, GNPTAB, YARS2, DENND11, RESF1, HIPK2, KIAA1549, WASHC3, NRBP2, IPO8, CYRIB, HCFC2, PYCR3, TMTC1, TRIB1
Column: srep08748-s1.pdf-206-Unnamed_1
Caption: Supplementary InformationSupplementary information file

Genes (24): CTSC, PANX1, MTMR6, MIPEP, PCF11, MSANTD4, RAB30, NOX4, ZC3H12C, NPAT, MAML2, CCDC90B, SGCG, CUL5, CWF19L2, GUCY1A2, ANKRD49, ENDOD1, MICU2, CEP57, IFT88, DCUN1D5, POGLUT3, ME3
Column: srep08748-s1.pdf-207-Unnamed_0
Caption: Supplementary InformationSupplementary information file

Genes (18): PRMT8, CMAS, KIAA0930, TSPAN9, ABCC9, PARVB, BCL2L13, ITPR2, ATXN10, PLEKHA5, HDHD5, CYB5R3, BCAT1, DCP1B, TM7SF3, RAD51, LRP6, EPS8
Column: srep08748-s1.pdf-207-ERC1
Caption: Supplementary InformationSupplementary information file

Genes (23): INTS4, PRSS23, TMEM119, RNF121, HSPB3, MSL2, DGAT2, CHAMP1, EMSY, STIM1, NARS2, FAM168A, LRRC32, KLHL34, HPS6, FCHSD2, PWWP2B, AQP11, RNF169, P2RY2, ENC1, PPP1R3C, SLCO2B1
Column: srep08748-s1.pdf-208-Unnamed_0
Caption: Supplementary InformationSupplementary information file

Genes (18): YBX3, ITFG2, LPCAT3, GDAP2, STYK1, VANGL1, USP5, MAN1A2, NECAP1, LRRC58, CLSTN3, WARS2, CLCN1, FBXO40, CTC1, FOXJ2, GTF2E1, ATN1
Column: srep08748-s1.pdf-208-TULP3
Caption: Supplementary InformationSupplementary information file

Genes (24): CCDC71, ZHX2, SPSB4, IRF2BP2, PLEKHF1, B3GNT9, UTS2R, ZBTB21, A4GALT, FEM1A, CDC42EP3, B3GALNT1, HNRNPA0, FLRT2, APOLD1, AGTR2, VASN, NRIP1, FLRT3, ZBTB38, CHST12, PDP2, THBD, LRRC30
Column: srep08748-s1.pdf-209-Unnamed_0
Caption: Supplementary InformationSupplementary information file

Genes (27): PLCXD2, DPT, BBX, MPZL1, TOMM70, DCAF6, CCDC18, ABI3BP, NECTIN3, NME7, PTGFRN, GPR161, ABHD10, ZBTB20, TIPRL, C3orf38, CBLB, TFG, ZBTB11, ARL13B, PROS1, BLZF1, IGSF3, RPL24, FILIP1L, BOC, COL8A1
Column: srep08748-s1.pdf-209-B4GALT3
Caption: Supplementary InformationSupplementary information file

Genes (9): SLITRK2, CMKLR2, KBTBD13, HS3ST1, PHOSPHO2, KLHL25, HOOK3, SNAPC3, TMEM177
Column: srep08748-s1.pdf-210-Unnamed_0
Caption: Supplementary InformationSupplementary information file

Genes (22): SYNJ1, ATP5PF, TTC3, WDR4, USP16, HUNK, BRWD1, CBS, URB1, ITSN1, VPS26C, PAXBP1, C2CD2, PKNOX1, ABCG1, HLCS, GBE1, VGLL3, BACH1, SLC37A1, CHODL, MAP3K7
Column: srep08748-s1.pdf-210-Unnamed_1
Caption: Supplementary InformationSupplementary information file

Genes (21): CYFIP1, APOO, MED14, CLCN4, RPGR, AGPAT3, JADE3, OFD1, ATP10A, RPS6KA3, CNKSR2, MSL3, DIPK2B, PRDX4, MXRA5, SMPX, DHRSX, ASB11, ASMTL, PPP2R3B, GEMIN8
Column: srep08748-s1.pdf-211-Unnamed_0
Caption: Supplementary InformationSupplementary information file

Genes (19): LONRF2, RNF149, TM9SF2, CNOT11, INPP4A, MITD1, RAP2A, TXNDC9, CLYBL, GCC2, SLC9A2, GPR180, TPP2, SLC67A2, POGLUT2, IRS2, GRTP1, TMTC4, NAXD
Column: srep08748-s1.pdf-212-UBE3A
Caption: Supplementary InformationSupplementary information file

Genes (18): RUBCN, KLF5, RGCC, LHFPL6, THSD1, ZC3H13, TRIM13, NUDT15, INTS6, VWA8, SLC25A3, VPS36, RCBTB2, NHLRC3, CLN5, COG3, COG6, COMMD6
Column: srep08748-s1.pdf-213-TGDS
Caption: Supplementary InformationSupplementary information file

Genes (21): B3GLCT, MTMR6, POMP, MAML2, KATNAL1, STARD13, SACS, ZC3H12C, MICU2, POGLUT3, CEP57, IFT88, SGCG, N4BP2L1, FAM76B, MIPEP, NPAT, CWF19L2, CUL5, ALKBH8, LNX2
Column: srep08748-s1.pdf-214-SPG20
Caption: Supplementary InformationSupplementary information file

Genes (22): ENDOD1, CTSC, RNF121, INTS4, CAPN5, FAM168A, FOLH1, NARS2, P2RY2, ACER3, RAB30, LRRC32, DGAT2, FCHSD2, STIM1, NOX4, RNF169, PPP1R16B, AQP11, ME3, PCF11, EMSY
Column: srep08748-s1.pdf-215-SESN3
Caption: Supplementary InformationSupplementary information file

Genes (19): RBM15B, FEM1A, RNF26, P2RY14, ZBTB38, MSL2, UTS2R, FLRT2, CHAMP1, ENC1, NRIP1, PPP1R3A, PWWP2B, CCDC71, GAS1, TMEM11, KLHL34, PRSS23, A4GALT
Column: srep08748-s1.pdf-216-SLCO2B1
Caption: Supplementary InformationSupplementary information file

Genes (20): SLITRK2, CMKLR2, CHST12, KBTBD13, IRF2BP2, AGTR2, HS3ST1, ZHX2, CMTR2, PIGW, VASN, B3GNT9, KLHL25, THBD, TMEM17, FLRT3, FAM110B, LRRC8D, PLEKHF1, PDP2
Column: srep08748-s1.pdf-217-LRRC30
Caption: Supplementary InformationSupplementary information file

Paper: PMC4348661 (part 3 of 3)
